Paper: PMC9547805 (part 5 of 7)
Source: Rummagene, which extracts columns of genes from supplementary tables. Genes are given as human symbols even where the study used another organism, and not in the table's order.

Column: 401_2022_2497_MOESM3_ESM.xlsx-Cerebellum-genes
Caption: Suppl. Table 2 Cluster-specific marker genes for integrated and regional data sets (XLSX 2317 KB)
Genes (638): AQP4, ASCL1, UCHL1, CYP2J2, PHLPP1, CD22, ABCG2, SEPTIN4, PIP5K1B, ABCA2, PTH2, GRIA1, FCGBP, ITM2B, TMEM132D, LMCD1, UNC13C, PVALB, ARTN, EGFL7, LGR6, VCAN, CDH19, CACNG4, SEPTIN7, TENM2, STK32A, OXR1, ATP10B, GRIP1, SOX6, OLR1, TMEM165, LTBP1, GRID2, SPP2, TMEM108, PRKG1, SPIN2A, CTTNBP2, GNG13, TF, RALYL, CHRM5, CCNO, ALOX5, PIK3CG, CACNA1E, EPB41L2, SORCS3, FA2H, DNAH17, MMP17, SYCE3, SHTN1, LRRC7, ATP8B4, ERG, ERBB4, HHIP, KCNQ3, SLC5A11, PALS1, ANLN, CRB1, RHBDF2, HSPBAP1, CLDN5, IL1B, IL18, ACSL1, SCN9A, MBP, MEGF11, GRIA3, HIP1, VWC2, OPCML, AQP1, EPAS1, PCDH9, DSCAM, PROP1, TUBB1, HTR2C, GRID1, MOBP, TPPP, YPEL2, GCOM1, PSG7, GLTP, PPP1R17, DENND3, CPVL, ALDH1A1, JAKMIP3, FMN1, MAN2A1, ELOVL2, FOLH1, IRAK2, PLEKHA5, MEGF10, CFAP299, ALK, CACNA2D3, PEX5L, GRIK2, TYROBP, WFIKKN2, VWC2L, GJB1, CLMN, PLP1, ZNF185, MECOM, CTNNA3, SSTR2, GPC5, PSG6, SLAIN1, NDRG2, NLGN4X, LRP2, CEP76, KCNA7, TPD52L1, GABRG3, CRIM1, C1QA, GPR17, CHADL, HECW1, ENPP2, CD163, GPR179, KCNH8, SLC35F1, ACSM2A, ATRNL1, PSEN1, NKX6-2, LPCAT2, PTPRZ1, HLA-DRB1, APOC1, TM4SF5, EYA2, TLR1, LRRK2, MILR1, ARHGAP21, ADAMTSL1, MAP4K4, KCTD14, EDIL3, SEPTIN5, NLGN1, SEMA3B, SEMA3D, LGR4, LGI4, LRRTM4, S100A1, FPR1, PECAM1, SLITRK6, CLCA4, HPSE2, IFI27, RDH8, SH3RF3, PAX3, KEL, LRMDA, SRGAP2, TIE1, PLEK, DCLK1, CNTNAP2, USH1G, ARHGEF28, LY86, LUZP2, OCM2, EPN3, CX3CR1, MOG, LRP1B, PLAAT3, ANO2, KLHDC8A, SPOCK1, GPC6, LDB3, TRIML1, TRMT9B, ADPGK, ANK2, ELANE, SYNJ2, CREB5, MEF2A, GJB6, ATP2B2, SLC14A1, GAB2, TLR2, RAPGEF5, SIRPB2, CD86, PDZD2, HLA-DMB, ARPP21, OSCAR, NRXN1, FDFT1, GPR158, ADAM28, ADRA1A, HAVCR2, ZNF462, LRRTM3, CA2, CNTNAP3B, ADGRL3, ID1, CLDND1, GPM6A, ATP10A, LST1, SIGLEC10, SFTPA2, LIMCH1, MINAR1, ITPRID1, PSG3, GFAP, RIMS2, NKAIN2, AUTS2, CD209, SLC6A11, SRGAP2C, SLC13A1, LPAR6, SLCO1A2, SERPINA1, CARNS1, RELN, PLXDC2, PCDH7, GABRB1, SEMA6D, TLR5, GNAI1, LAMA1, ST3GAL6, TTLL7, SCN3A, RAD51AP2, SLC11A1, PTBP2, ANKRD22, FREM2, LMTK1, COLGALT2, HLA-DQA1, LRRN4CL, PRR18, STXBP5L, ZNF804A, KLLN, MS4A6A, OPHN1, TECTB, PDE8A, CACNA1G, SCD, PLAC8, TRPC6, PAMR1, PTPRK, CLSTN2, MUC19, PREX2, BNC2, TBC1D14, SYT1, KLHL33, SEMA5A, SEMA3E, FAM124A, SPOCK3, PLPP4, TUNAR, MERTK, TLL1, HPCAL1, PAXIP1, BEST3, DOK7, PPP1R9A, BCHE, NRG3, PDGFRA, FRMD5, SELENOP, RNF31, GLIS3, ZDHHC11B, SCGN, FAM13C, KLK7, TXNDC8, IL1RAPL1, TLL2, PTGS1, NWD1, CSF3R, ACTA1, MAG, OPALIN, PPP2CA, FIGLA, SMYD1, POLR2F, IDI2, SLC2A5, MS4A4A, CCP110, REL, KCND2, TTYH2, LHFPL2, STAB1, S100A8, GABRA2, KLHL32, ABCB1, P2RY13, CALN1, SPP1, PLEKHB1, ZDHHC14, SLC1A6, GALNTL6, SMOC1, PADI2, LURAP1L, CSMD3, CCDC80, LHFPL3, SLC24A2, KCNK13, OR4E2, PDE4D, JAM3, GUCA1A, LYPD6, ITM2A, FGFR2, SORBS1, SMTN, TMTC2, ITGAX, LRRC4C, COL9A1, SLC4A4, YWHAH, H2BC18, ST6GALNAC5, NGB, DNAJC6, ADRA2C, NEU4, ST18, C10orf90, TENM4, ELFN2, ICMT, FCGR3A, SLC18A1, ELOVL7, DCHS2, FFAR2, NTM, NOVA1, MAL, COL23A1, P2RY12, EPHB1, PTK2, ITGAM, ACCSL, FCGR2A, SDC4, BARHL2, CDK19, TMEFF2, KIF13A, NEFM, PODXL, SNTG1, CSMD1, TBXAS1, BRINP3, ARHGAP24, HLA-DOA, PDE4B, DLG2, PTPRE, CLEC7A, HAND2, PCP4, PHLDA1, QDPR, AGAP1, VWF, GPR37, NHSL1, TRPM2, FGF14, PLPP2, STK32B, PCDH15, ASPA, MARCHF3, FMNL2, UGT8, GMPR, KCNC2, PDLIM3, CDK18, TUBA3D, NEGR1, RPL3L, TNR, MS4A15, TAFA4, SPHKAP, CNTN2, PCDH11X, SLC9A9, NDRG4, ULBP1, MARCHF11, OLIG1, GJC2, FLT1, KCNK9, C1QB, NKX6-3, CNDP1, HK2, MAP7, SELENOW, OR6J1, PDE1C, CCR1, ITPR1, BMP2K, CNTNAP5, NRCAM, TMEM235, FXYD6, GGTLC2, KRT73, APLP1, MSR1, PLCL1, ZNF385D, OSBPL1A, FRMPD4, SH3GL3, NETO1, TNIK, NAV1, BHLHE22, FCGR1A, SORT1, PLD1, FRMD4B, NLGN4Y, TMEM132C, PXK, ZFP36L1, ADGRL4, COL11A1, LMNTD2, C1QC, CHAT, RBM47, CDH18, SEC14L5, CST6, PLCXD3, TP53TG5, KIAA1217, EPN2, QKI, PRKG2, MYO1F, ULBP2, MMP16, FGF12, GRIN2B, MAFB, SCNN1G, BOK, AFF3, KLK6, ADARB2, RYR3, KIRREL3, MGAT4A, PTPRD, CLEC4G, SGK3, CCDC88A, CD300A, GPM6B, PIK3AP1, RBFOX1, CA8, PLCB2, ENTREP1, RORA, HIP1R, CSPG5, PLAAT1, CRYAB, PCP2, LPAR1, OTUD7A, HS3ST4, COL4A5, RIT2, GRM7, ITGA6, GPR34, SCIN, CPOX, ITPR2, XDH, TNK2, TRIM2, CLEC4F, CLEC5A, SLC44A1, SNED1, UPP2, THY1, FGD4, KALRN, CDH7, SRGAP2B, TRIM43, CSF2RA, AK5, HPDL, MLIP, C1QL1, FSTL5, SERPINE2, SLC2A1, MYMK, OR6N1, C3, AGBL1, GRM5, OR52A1, MYRF, SPI1, CADPS, KCNMB1, LILRB4, TMEM144, PPP2R2B, GPR62, PRIMA1, JDP2, ATP8A2, VSIG4, GABRA4, EBI3, IL21R, FERMT1, VAT1L, RNF220, TFAP2B, ZFPM2, DOCK4, PALM2AKAP2, SNX22, NAIP, MT2A, ADAMTS4, TRAF4, DOCK5, CNP, CALB1, TMEM125, SH3TC2, PRSS8, ELMO1, HS3ST5, ZFYVE16, PPP1R14A, P2RX3, S1PR5, CALHM1, CALM3, LGI1, ZNF385B, CSF1R, ZNF710, ADGRE2, PLD4, ZNF607, BHLHE41, SIGLEC9, TUBB2B, PRUNE2, CELA2A, SRARP, SLC24A4, CTSB, OLIG2, SLC25A18, FGD2, SHROOM4, ASIC4, SHISA9, PTGES3L-AARSD1, ACE, TLR7

Column: 401_2022_2497_MOESM15_ESM.xlsx-OL-HSPA1A-Unnamed_0
Caption: Suppl. Table 14 Cluster-specific marker genes for integrated oligodendrocytes (XLSX 420 KB)
Genes (724): BTG1, DDX3Y, RANBP3, SYT4, PTPRC, MIB1, CRIM1, CAMK2G, PTPRM, TBC1D15, DHFR, EEF2K, CAMK2D, MT-CO2, CYTH2, HLA-C, NAA16, C17orf67, FAM50B, PRKX, APOL2, ELOF1, GALNT16, MOB4, IL17RB, PAFAH1B3, MT-ATP6, DCC, ZNHIT3, ENTPD1, ARMC9, RPL34, PABPC1, SERPINE1, GALM, RABAC1, SEPTIN3, TGFBR3L, C14orf119, PLAAT4, LSM14A, RPL7A, SKIC8, MT-ND3, PCBP2, S100A9, RPS5, ID4, UBC, RPL23, RPS12, CAVIN2, NEUROD2, ATP2B2, HSP90AA1, C3orf80, KLHL21, FDPS, RANGAP1, EMSY, RPLP1, RPL28, SERBP1, GPRC5A, CAMK1D, LSM10, MAP2K4, ST13, C9orf153, CTDSP2, SERTAD1, FKBP2, GALNT8, RPL37, TCIM, DIRAS1, IGFBP7, PPP4R4, POP7, HOPX, ADAM9, DEK, CDH24, STXBP1, CKS2, SUGT1, SETD5, SCG2, SLC25A53, NR1D2, HSPB1, HIBCH, BASP1, H2AZ2, RALY, FEM1B, ALDH3A2, CCT4, CALY, SCN1B, GIPC2, NDUFC1, RPL38, RACK1, RALGDS, NAP1L2, ELAPOR1, AP2S1, RPL19, TRIM26, AHSA1, RPL3, GNB5, KMT2E, CDCA8, PPP2R2D, ZC3H18, SPCS1, ELN, MYL9, PTPRN, ANAPC16, POLR2I, COX7A1, TMEM158, SERPINH1, GUCA1B, TMEM160, RPS27, FKBP5, ING1, OGT, RPL39, PLCG2, RPS2, FAAP24, NOP58, GABBR2, ITSN2, RPL12, CASP7, EEF1D, NPTXR, CHGB, FASN, CLDN5, TCEAL5, RHBDL3, CBR1, ARL4C, TGM2, CFAP97D2, NPTX2, HNRNPU, SDHA, CPNE1, SERF2, ITM2C, ITGBL1, HLA-DPB1, RPS15, RUNX2, YTHDC1, RPL21, ATP5MK, RUVBL2, MCMDC2, DNAJB1, ATP6V0B, RPS19, VSNL1, FXYD5, COL6A1, DDX27, STAT3, PSMA7, PSMC6, PKM, RPS17, FAM107A, NEFM, BRD4, TMSB4X, NRCAM, SEC61G, GDF10, CLK1, S100A6, DIP2C, MAP1LC3A, C11orf96, BAIAP2L1, C5AR2, RHOBTB3, NRGN, SNU13, DHX40, USP9X, TMSB10, UBA52, NARS1, FAM43A, BANF1, CIB1, NUPR1, ADM5, NEBL, RPL11, SPR, ECI2, TPT1, GPX3, ICAM2, ZFAND5, PPM1K, YOD1, DNM1, UBE2B, DEPP1, PRMT3, MT-ATP8, C1QB, BAALC, BAG3, ZCCHC14, CWF19L2, GDNF, MT-ND4, SUN2, PAPOLA, PREX1, ITPR1, LSG1, NDUFB10, PDS5B, DCLK1, HSP90AB1, IFITM2, BMP2, S100A4, NRM, UBQLN1, DOC2A, NUDC, CBX5, MRPL18, EIF5, NFXL1, NDUFA3, GNAL, KLF13, TCEAL9, SLC47A1, RPH3A, NCS1, AZGP1, RPS11, ADGRL4, ATG101, TCP1, BTF3, TPD52L1, RAB11FIP2, EN2, NMT1, CCT5, CALM3, GABRB2, EFEMP1, CARS1, RASD1, GRIN1, DDIT3, DDX3X, GPC5, UBE2L6, HEY2, C1R, HNRNPH3, CHST1, CCDC117, NMNAT2, SPARCL1, BIRC3, IDS, MT-ND5, BTN3A2, JMJD6, RPS9, SEC31A, SNX31, RPSA, LY6H, RPS28, NAMPT, PTPRZ1, FLT1, CDKL1, MT-CO1, DAPK1, RBBP6, COPRS, SOAT1, CIPC, C1QA, AFAP1L1, MT-ND1, APOE, EDRF1, RPL14, EPHA4, FNDC3B, CST3, PPP1R15A, KLF10, PEBP1, IRS2, RPL41, IRF2BP2, SLIRP, B4GALT5, BEX2, KLHL24, YPEL3, YWHAB, RPS29, CHORDC1, HK1, POGLUT3, UCHL1, MRPS6, SUMO3, HSPA5, ATP1B2, CABP1, PNRC1, GBP2, PTGES3, IFI6, IFITM3, SH3BGRL3, B2M, PLOD1, NFKBIB, KNSTRN, DUSP2, RARA, MT-CYB, ISG20, NR1D1, MT1X, MORF4L2, EEF1A1, RNF114, POLR2L, SPMIP10, ARMC3, GPRASP1, GTPBP6, GADD45B, THRA, PNMA6F, ARHGEF25, TXNRD1, BHLHE40, NSA2, TFPT, HOOK1, HSPD1, BAIAP2, GRIK3, NAPA, H2AC25, CALM1, PTPN5, METTL26, ADAR, ZSCAN22, RPL23A, TUBA1B, NUP160, MCL1, HSPA6, SELENOM, SIVA1, OOEP, ATOX1, TRIM28, GPAT4, NFKBIA, CDK19, CLVS2, ASNS, RPL13, MT2A, MGST1, NPRL2, AVPI1, TMEM54, LRIG1, SDC2, DYNLL1, BMI1, CADM3, HYCC2, MT-ND2, CHCHD1, NUCB1, AOX1, TARS1, DEDD2, RAB6B, STMN2, PRKRA, HBB, YARS1, ARF1, ABHD12B, XPO1, ADCY1, LMNA, LRRN1, RPL35A, MYL11, RRAGD, SNAP23, CCK, ST3GAL1, HSPA9, CLIP3, MT-ND4L, CHGA, RPL10A, NDRG4, IL6ST, EMP1, EIF3L, CXCL12, MMD, HSPA1A, CCDC59, EIF1, ANAPC11, NNAT, SORBS1, ITPRID2, PPID, BMP4, FXR1, RPS20, RPL5, RSL24D1, ZNF483, PRNP, FKBP4, RPS4X, TMED5, PSMB1, CCDC81, COX6B1, ADIRF, KANSL1L, PKIG, MKNK2, DNAJC1, EEF1A2, APOLD1, NEFL, TNFSF13B, DYNLRB1, RPS8, FANCC, CPED1, TCAF2, EFHD1, PLEKHF1, CCT3, BMERB1, FBL, SEZ6L2, PRPS1, SPATS2L, SHANK1, CDC42EP4, ABHD3, LYN, GLB1L2, CDKN1A, SRP54, PPP2CB, DNAJA4, GPRIN1, HMGA1, DNAJB6, SYNPR, NACA2, IDH3A, CHN1, HLA-DPA1, FAP, HSPE1-MOB4, TYROBP, ITPK1, RAMP2, PGAP1, NPNT, NCDN, MID1IP1, PAQR9, CCDC124, FTCD, FLOT1, CEBPD, FAM229A, NTRK3, UNC119B, RPLP2, FRRS1, EFCAB12, JAGN1, LGALS3, ACP1, MORC4, GLRX2, MECOM, COX17, THAP11, RPL8, ATP5F1E, LRRC8A, GADD45A, ZNF281, BCAS2, HSPA4L, SLC3A2, RPL37A, OSER1, PRPF8, ENO2, KLRD1, RPS23, ITPRIP, MORF4L1, TNFRSF12A, MAST1, NUDT9, PREPL, SYN1, PPP5C, SLC6A17, MEF2C, PRAF2, RPLP0, BCL6, SLC39A4, RPL32, DNAJC8, AQP4, ATP23, MOAP1, RBMX, SLC25A3, BTG3, PURB, TESPA1, CKB, BEX1, RPS18, AGRP, TUBB4A, SMIM10, GPX4, RPL36, NUFIP2, CRYAB, NEIL2, LPIN2, HSPA8, KLHL13, BIN1, DDX6, JUNB, HLA-A, CPE, CREB3L4, UBE2S, CCNI, SELENOW, NAV2, NEXN, LYL1, CAMK2B, TRMT112, CLU, RPS13, CPLX2, KLF6, CUL1, PRRC2B, CD74, GAP43, SH3PXD2B, NREP, FHL3, GAPDH, CTSB, EGR1, JPH4, PPIA, HLA-B, PFKFB3, COX5A, ATF4, PRPF38A, STIP1, SF3B2, NOP56, HSPA1B, HLA-E, UBE2D3, CIAO2B, PSMB8, NDUFB9, SLC25A22, EFCAB7, VIM, SNN, SRSF2, RPL35, TUFT1, NLRC5, PTP4A2, PLEKHA7, BNIP3L, TCEAL6, DNAJA1, PAMR1, PDXK, HSPA4, UBA1, OMD, MT-CO3, OLFM1, COA6, RPS3, NEFH, SIPA1L2, RGS2, MDH1, SLC6A15, RASL10A, TENT4B, CSTB, ITGA11, CAST, PAQR3, SYT1, ATP2B4, OCM2, GULP1, POLR3H, MYRIP, TMEM88, SARAF, MT3, MYO7A, FTL, ESRRA, HSPH1, LAGE3, FOS, ATF3, SQSTM1, PEG10, SSX2IP, BNIP3, SNX3, KCNC3, EEF2, GFAP, APLP2, YWHAG, LSM2, RAF1, SYNC, SLC38A2, HEY1, DCXR, USE1, TUBB4B, CACYBP, PHB1, IL21R, GFM2, RPL13A, UBE2QL1, EPHX1, POLG, KCTD17, CDK2AP2, PSAP, YPEL4, LMNB2, ZCCHC2, APOO, H1-3, USP22, NELL2, SELL, PRUNE2, CREBRF, MXD1, ARRDC2, RPS27A, H1-0, CTNNB1, FTH1, MAP7D2, SNRPF, TUBB2A, SOD1, CYBA, SYT7, ZFP36L2

Column: 401_2022_2497_MOESM15_ESM.xlsx-OL-LINC01608-Unnamed_0
Caption: Suppl. Table 14 Cluster-specific marker genes for integrated oligodendrocytes (XLSX 420 KB)
Genes (258): PRKCQ, SOX2, NEURL1B, LIFR, SLC24A2, ZNF385B, PGBD5, NAV1, VRK2, SV2B, GNAO1, POU6F2, PPP2R2B, AP4S1, NDST3, CA2, NCAM1, KCNH8, SLCO3A1, ANK3, SLIT2, AMZ1, RASAL1, PTPRJ, LRP1, ANGEL2, TTLL7, NINJ2, ABCA8, FRMD5, FAM13B, DOCK4, ANKMY1, SPOCK3, DCAF12L2, MTFR1, LAMA2, CACNA2D1, GRM5, RPS6KC1, PSME4, GALNT12, PTPRD, KAZN, KIRREL3, HHIP, STARD13, RNASEH1, OSTF1, ETV5, VEZF1, CYP26B1, RFTN2, BCAT1, ABHD2, POU2F1, FRMD4B, ZFP1, TAFA1, COG6, AVEN, PIP4K2A, SIPA1L1, NLGN4Y, ANKRD13A, DNAJC6, TRPC5, RNF125, ELMO1, AK5, PRKACB, LPAR1, ST3GAL6, ZNF207, KIAA1755, CNOT4, SVEP1, PICALM, CCN5, PLS3, QDPR, DUSP16, PALM2AKAP2, PDGFD, LRATD2, IGF1R, TMEM131L, ENOX1, SLC38A1, ASTN2, RORB, NF1, PLXDC2, PPP1R21, CBLN2, CCNH, HECW2, NLK, KCNAB1, CRB2, PDE8A, NCAPD3, HSD11B1, FAT4, PIK3R1, USP54, FOLH1, IFNA13, SREBF1, KDR, LRRC4C, NRXN3, ZC3H13, PDE4B, PI4KB, SLC25A27, ZFYVE16, ESRRG, TRIM59, KBTBD3, CDH1, DENND11, DAPK2, EGFR, CCSER2, ZNF638, PCDH9, KCNH7, HIP1, NOS1, CDC42SE2, ACSL6, PLD5, PDE1C, PLD1, FBXW11, BTBD3, SEMA6D, TPRG1, ZNF304, TMEFF2, LTBP1, ATP8A2, ATG4C, OAF, ABCG1, GRM3, TAF5L, HIVEP2, SHC4, ZEB2, ROR1, NAALAD2, TJP1, EPN2, IMMP2L, FNBP1, PEAK1, ZFHX4, CCP110, NMRK1, AGAP1, KCTD1, TAOK3, ANO4, L3MBTL4, CDK5RAP2, EPHA3, CRLS1, PTBP2, TMEM39A, DRC8, GREM1, KLHL4, KCNQ5, HYCC1, BTBD7, KIT, PDZD2, NECAB1, SHTN1, DOCK5, EXOC6B, MAN1A2, PRPF38B, ZNF704, CDH20, UNC79, FGF14, DDX50, CDK6, TREML1, NIPAL3, FSCN1, CHSY3, DIP2B, ARAP2, DEPTOR, CREB5, N4BP1, FBXL7, CCDC122, DLG2, SH3D19, MYO6, TCF12, CPQ, MLLT3, ZBTB20, PPM1H, DIPK1A, ZNF536, GABRB1, KCNB2, ANKRD30BL, GALNT10, TMTC2, RIF1, PPM1B, SPTBN1, APP, KIF21B, CSRP3, CNDP1, PPFIA2, PNPT1, SLC38A6, RBP7, CELF1, SIK2, INSYN2B, NFIA, PHLPP1, IZUMO1, PLEKHG3, DYSF, NDFIP2, ARPP21, TENM3, BACH1, KDM5D, ALCAM, GREB1L, MFAP3L, ANKIB1, SMG7, MATN2, PRTFDC1, BCAS1, SH3GL3, RAB3IP, ASPA, CADM2, TMEM269, CR1, CD82, AKAP6, ROBO1

Column: 401_2022_2497_MOESM15_ESM.xlsx-OL-SGCZ-Unnamed_0
Caption: Suppl. Table 14 Cluster-specific marker genes for integrated oligodendrocytes (XLSX 420 KB)
Genes (411): NBPF19, SGCE, GRB14, DMD, TMPRSS5, CTSO, PARP8, OR2L2, ATRNL1, SLC2A13, FAR2, RASGRP1, DOK6, TENM1, PTK2, MIDEAS, ARHGAP1, MRPL16, KLHL28, PSMA4, LRIG3, DBI, DYNC2H1, RTKN, TMEM123, PIH1D1, KAT2B, UBE2N, ARHGAP20, PLCB1, ITGB8, YME1L1, TRIM13, ATAD5, BROX, SETDB2, UBE2E3, IMP4, SOX5, ZEB1, PIGK, BCHE, TMTC4, STIM1, MARCHF3, GALNT13, RHBDF1, ODF2L, ZNF527, LGI3, TSG101, OPHN1, SCNM1, NEK7, FYN, MAL, ANKRD28, ZDHHC13, PCDH10, TLE3, PIP5K1B, ADRA2B, POLR1F, CD9, BMP1, MISO1, ARFIP2, ART3, PTMA, SELENOT, VMA12, RAP1A, C1orf21, PDE3A, LYPLAL1, PRCP, GLRA3, PHYHIPL, NLGN1, KCTD4, TBC1D9, APBA1, RNASE1, CDKN2A, CGGBP1, LAMTOR5, NCBP2AS2, CAPN8, CSRNP3, GRM8, SAT1, PRRX1, NDUFB7, CSMD3, BPNT2, NBPF14, KIAA1958, BBS10, LRRTM4, TBC1D2, MAG, LRRTM3, EME1, MAML2, THUMPD1, TBC1D14, LRP1B, ZNF567, NALCN, METTL25, RPGR, PRSS48, EML5, KMT5B, BUD31, RHOU, FRMD4A, SIM2, PRDX1, NEDD4L, DLGAP1, TMTC1, MUSK, OLFML2B, GPC1, SUB1, NBEA, ARHGEF12, CBLL1, NFASC, PRKAA1, FIGN, PAK5, EFCAB14, GOT1, C6orf52, BTBD17, TMEM26, FAM89A, CDC5L, CARHSP1, NRP1, ETS1, ATAD2B, RGCC, ADAM23, CNP, RNF150, EXOC4, PCDH17, SRGAP1, SEMA3D, TAF7, ADAMTS8, HACD2, CTNNA1, ANKRD44, ELMOD2, TMEM106B, UST, TPRKB, NOVA1, USP25, PSMA1, TP53INP1, ZDHHC22, LUZP2, AGA, GRIK2, THSD1, CFL2, NUBPL, NUCLEOLIN, TAX1BP1, VSTM2B, NPTN, MAP4K5, KCNK10, LSM6, XKR4, DPF2, ZNF516, CTNND2, GCLC, PDGFC, TTC28, SPCS3, DENND1B, AKAP12, GUCY1A2, KLRC4-KLRK1, MDGA2, MLEC, PLCL2, SSBP1, TMEM132B, CANX, BCAN, FGF12, TCTN1, SOX10, SGCZ, LAMP2, PRR18, HIPK2, SOX6, TMEM108, PTN, SLC35F1, HSP90B1, CDON, TOX, SMC2, MIGA1, RMDN1, GANAB, COL28A1, LRRC7, RICTOR, ANP32B, RAPH1, TGIF1, GPM6A, ITPR2, VPS28, RRAS2, RO60, ERBB4, OMG, BRAF, ADAMTS17, CYB5R2, CNTN3, SCN3A, MAGEH1, EXOSC8, NLGN4X, PSMD6, FRY, L1CAM, GFOD1, KCNMB4, ZNF211, DDX18, CNTN1, FUT8, PDE7A, GNG12, PDE3B, PCDH7, RAB8A, SNRPD1, GPCPD1, CSMD2, GHR, IGF2BP2, PCDH11X, ZNF749, PLEKHA5, FUT9, LARP6, PACSIN1, ZNF438, JMJD1C, ZNF566, ZNF608, REEP3, NAV3, PPP3CA, ATG16L2, ASTN1, BBS9, GPR17, GOLIM4, C5orf63, PCDH11Y, KIF26A, KIAA0930, DAPL1, ATP2B1, SPDYE2, SEPTIN7, OSBPL1A, SRPX, PARD3B, TLR1, MRPL28, ARHGAP32, ATL1, MTPN, NOL4, CARMIL1, PLA2G4A, SLC35B2, UBOX5, DCBLD2, ASXL3, ADAMTS18, MPZ, LRP12, AASS, STAG1, CNKSR2, TNS2, ADCY9, MARCHF1, RUNX1T1, PID1, NAGPA, C11orf71, MPZL1, LHFPL3, PNO1, EPB41L4A, UFD1, AGBL3, COX4I1, GLUD1, GTF2F2, KANK1, PHTF2, RPN2, EMC10, GRID2, ADGRA3, KLHL7, POLR2J, TCF7L2, NDRG2, LRRC40, ZFPM2, GFRA1, DNAJC2, SEPTIN4, RBM3, OLIG1, WIPI1, CWC15, SMOC1, CFAP95, ABLIM2, DNAJC24, TMOD1, RPF1, KLHL32, FHOD3, PTAR1, APCDD1, SHLD2, ST8SIA1, NDUFS3, PCDH15, RBKS, SETD6, SPHKAP, VWA1, PPP1R9A, BRINP2, GASK1B, CEP44, CMAS, TNIK, TSPAN18, FANCM, CD81, CIP2A, HFE, MED14, GPD2, CPS1, TCF7L1, LRRK2, COL20A1, ZDBF2, BEST1, CLCA4, IREB2, PHLDB1, SEMA3E, LSAMP, KCNIP4, ARPC3, KCNIP1, DPP10, NECTIN3, PARD3, PLP1, NOTCH2, RBMS1, ZGRF1, ZDHHC9, OPALIN, MCU, PRMT1, ENDOV, IK, CBX3, NEDD1, REEP1, DCAF6, SPCS2, ACAN, NAALADL2, ETV6, ABHD17B, LCORL, DCT, SHISA4, SAE1, PPP6C, XRCC4
